Paper: PMC7131892 (part 15 of 222)
Gene lists read by software from the paper's tables and supplementary files (Rummagene). Names were converted to human gene symbols, whatever the organism studied; row order is not kept.

Column: NIHMS1554664-supplement-Sup_DataSet_5.xlsx-GO_ASD-Unnamed_387
Caption: top of the list by performing an incremental enrichment analysis (Methods, see Supplementary Data 4–**5**)  Supplementary Data 5 Gene ontologies of brain disorder risk genes based on cMAGMA
Genes (8): CAPN2, CSDC2, PMF1, PTCHD3, RIC3, RPS26, TEAD1, TMEM11

Column: NIHMS1554664-supplement-Sup_DataSet_5.xlsx-GO_ASD-Unnamed_388
Caption: top of the list by performing an incremental enrichment analysis (Methods, see Supplementary Data 4–**5**)  Supplementary Data 5 Gene ontologies of brain disorder risk genes based on cMAGMA
Genes (8): ALKBH4, CARNS1, CD2AP, EN1, NDEL1, NRN1L, SLC25A20, TDRKH

Column: NIHMS1554664-supplement-Sup_DataSet_5.xlsx-GO_ASD-Unnamed_389
Caption: top of the list by performing an incremental enrichment analysis (Methods, see Supplementary Data 4–**5**)  Supplementary Data 5 Gene ontologies of brain disorder risk genes based on cMAGMA
Genes (8): CTNND1, ERN1, H3-5, MSX1, PDE3A, RACGAP1, TEX19, TMPRSS5

Column: NIHMS1554664-supplement-Sup_DataSet_5.xlsx-GO_ASD-Unnamed_390
Caption: top of the list by performing an incremental enrichment analysis (Methods, see Supplementary Data 4–**5**)  Supplementary Data 5 Gene ontologies of brain disorder risk genes based on cMAGMA
Genes (8): DHFR2, FZD5, GIGYF2, H2AX, HTR3A, LIMK2, SMPDL3A, SYCE2

Column: NIHMS1554664-supplement-Sup_DataSet_5.xlsx-GO_ASD-Unnamed_391
Caption: top of the list by performing an incremental enrichment analysis (Methods, see Supplementary Data 4–**5**)  Supplementary Data 5 Gene ontologies of brain disorder risk genes based on cMAGMA
Genes (8): CADM1, COX5A, MAP1A, MUS81, PYGO2, RACK1, RALGAPA2, SPC24

Column: NIHMS1554664-supplement-Sup_DataSet_5.xlsx-GO_ASD-Unnamed_392
Caption: top of the list by performing an incremental enrichment analysis (Methods, see Supplementary Data 4–**5**)  Supplementary Data 5 Gene ontologies of brain disorder risk genes based on cMAGMA
Genes (8): DCP2, DPY19L3, ENDOG, FZD9, KBTBD8, SNX2, SSTR5, TMEM119

Column: NIHMS1554664-supplement-Sup_DataSet_5.xlsx-GO_ASD-Unnamed_393
Caption: top of the list by performing an incremental enrichment analysis (Methods, see Supplementary Data 4–**5**)  Supplementary Data 5 Gene ontologies of brain disorder risk genes based on cMAGMA
Genes (8): CCNF, CYC1, PMCH, POGLUT1, RBFOX3, RPL38, S1PR3, SYCP2

Column: NIHMS1554664-supplement-Sup_DataSet_5.xlsx-GO_ASD-Unnamed_394
Caption: top of the list by performing an incremental enrichment analysis (Methods, see Supplementary Data 4–**5**)  Supplementary Data 5 Gene ontologies of brain disorder risk genes based on cMAGMA
Genes (8): CYP11B2, ELF3, MYD88, RRM1, SPATA32, SUPT5H, TAL1, TSPAN4

Column: NIHMS1554664-supplement-Sup_DataSet_5.xlsx-GO_ASD-Unnamed_395
Caption: top of the list by performing an incremental enrichment analysis (Methods, see Supplementary Data 4–**5**)  Supplementary Data 5 Gene ontologies of brain disorder risk genes based on cMAGMA
Genes (8): IHH, KLHL21, MRPL14, NUDT4, PIWIL3, PPME1, RAB8A, SUPT3H

Column: NIHMS1554664-supplement-Sup_DataSet_5.xlsx-GO_ASD-Unnamed_396
Caption: top of the list by performing an incremental enrichment analysis (Methods, see Supplementary Data 4–**5**)  Supplementary Data 5 Gene ontologies of brain disorder risk genes based on cMAGMA
Genes (8): CNP, EOMES, ODF4, SLC25A42, SRR, TCF4, TENM3, VANGL2

Column: NIHMS1554664-supplement-Sup_DataSet_5.xlsx-GO_ASD-Unnamed_397
Caption: top of the list by performing an incremental enrichment analysis (Methods, see Supplementary Data 4–**5**)  Supplementary Data 5 Gene ontologies of brain disorder risk genes based on cMAGMA
Genes (8): FADD, H2BC26, HIGD1A, OSBP2, RPL4, TGFA, TGFBR2, TWF2

Column: NIHMS1554664-supplement-Sup_DataSet_5.xlsx-GO_ASD-Unnamed_398
Caption: top of the list by performing an incremental enrichment analysis (Methods, see Supplementary Data 4–**5**)  Supplementary Data 5 Gene ontologies of brain disorder risk genes based on cMAGMA
Genes (8): ANGEL2, IMMP2L, LYN, MAFG, PNOC, SENP2, SGO2, SLC25A41

Column: NIHMS1554664-supplement-Sup_DataSet_5.xlsx-GO_ASD-Unnamed_399
Caption: top of the list by performing an incremental enrichment analysis (Methods, see Supplementary Data 4–**5**)  Supplementary Data 5 Gene ontologies of brain disorder risk genes based on cMAGMA
Genes (8): CLASP2, DMBX1, IFT122, ITGB3, JAG2, KIF5C, MRPS23, RPL15

Column: NIHMS1554664-supplement-Sup_DataSet_5.xlsx-GO_ASD-Unnamed_400
Caption: top of the list by performing an incremental enrichment analysis (Methods, see Supplementary Data 4–**5**)  Supplementary Data 5 Gene ontologies of brain disorder risk genes based on cMAGMA
Genes (7): CIB1, CX3CR1, INTU, MRPS11, PDE12, SPICE1, TAF13

Column: NIHMS1554664-supplement-Sup_DataSet_5.xlsx-GO_ASD-Unnamed_401
Caption: top of the list by performing an incremental enrichment analysis (Methods, see Supplementary Data 4–**5**)  Supplementary Data 5 Gene ontologies of brain disorder risk genes based on cMAGMA
Genes (8): CPLX1, DHX36, H4C16, HSF1, MRPL41, PITX2, PPBP, S1PR2

Column: NIHMS1554664-supplement-Sup_DataSet_5.xlsx-GO_ASD-Unnamed_402
Caption: top of the list by performing an incremental enrichment analysis (Methods, see Supplementary Data 4–**5**)  Supplementary Data 5 Gene ontologies of brain disorder risk genes based on cMAGMA
Genes (7): HAND2, LSM1, MRPS16, MYBL1, ROR2, TPM2, TPRA1

Column: NIHMS1554664-supplement-Sup_DataSet_5.xlsx-GO_ASD-Unnamed_403
Caption: top of the list by performing an incremental enrichment analysis (Methods, see Supplementary Data 4–**5**)  Supplementary Data 5 Gene ontologies of brain disorder risk genes based on cMAGMA
Genes (7): CD3E, CIDEA, GNL3, KCNAB1, NIPBL, NPAP1, SHMT2

Column: NIHMS1554664-supplement-Sup_DataSet_5.xlsx-GO_ASD-Unnamed_404
Caption: top of the list by performing an incremental enrichment analysis (Methods, see Supplementary Data 4–**5**)  Supplementary Data 5 Gene ontologies of brain disorder risk genes based on cMAGMA
Genes (7): CCIN, CDC25A, CENPW, CSF2, RAC3, RPLP2, SLC25A18

Column: NIHMS1554664-supplement-Sup_DataSet_5.xlsx-GO_ASD-Unnamed_405
Caption: top of the list by performing an incremental enrichment analysis (Methods, see Supplementary Data 4–**5**)  Supplementary Data 5 Gene ontologies of brain disorder risk genes based on cMAGMA
Genes (7): CITED2, H3C14, INTU, RPS27, SLC25A21, TACR3, ZPBP2

Column: NIHMS1554664-supplement-Sup_DataSet_5.xlsx-GO_ASD-Unnamed_406
Caption: top of the list by performing an incremental enrichment analysis (Methods, see Supplementary Data 4–**5**)  Supplementary Data 5 Gene ontologies of brain disorder risk genes based on cMAGMA
Genes (6): KLHL32, MAD2L1, P2RY1, SLC25A10, TBXT, ZC3H12D

Column: NIHMS1554664-supplement-Sup_DataSet_5.xlsx-GO_ASD-Unnamed_407
Caption: top of the list by performing an incremental enrichment analysis (Methods, see Supplementary Data 4–**5**)  Supplementary Data 5 Gene ontologies of brain disorder risk genes based on cMAGMA
Genes (7): ANAPC10, CTNND2, ERN1, H1-7, H2BC18, HEY1, SMDT1

Column: NIHMS1554664-supplement-Sup_DataSet_5.xlsx-GO_ASD-Unnamed_408
Caption: top of the list by performing an incremental enrichment analysis (Methods, see Supplementary Data 4–**5**)  Supplementary Data 5 Gene ontologies of brain disorder risk genes based on cMAGMA
Genes (7): ALCAM, H3C15, NANOS3, PTTG1, SFXN4, SHH, ZHX2

Column: NIHMS1554664-supplement-Sup_DataSet_5.xlsx-GO_ASD-Unnamed_409
Caption: top of the list by performing an incremental enrichment analysis (Methods, see Supplementary Data 4–**5**)  Supplementary Data 5 Gene ontologies of brain disorder risk genes based on cMAGMA
Genes (7): CDCA7L, EXOSC4, GABARAP, MRPL54, SOX17, SOX18, TMEM203

Column: NIHMS1554664-supplement-Sup_DataSet_5.xlsx-GO_ASD-Unnamed_410
Caption: top of the list by performing an incremental enrichment analysis (Methods, see Supplementary Data 4–**5**)  Supplementary Data 5 Gene ontologies of brain disorder risk genes based on cMAGMA
Genes (7): DLC1, FANCA, MAFB, NDUFB1, SAMD4B, SHH, UBB

Column: NIHMS1554664-supplement-Sup_DataSet_5.xlsx-GO_ASD-Unnamed_411
Caption: top of the list by performing an incremental enrichment analysis (Methods, see Supplementary Data 4–**5**)  Supplementary Data 5 Gene ontologies of brain disorder risk genes based on cMAGMA
Genes (7): AIFM3, CHMP4C, EDC3, KRT25, MORN2, NOS3, ZNF804A

Column: NIHMS1554664-supplement-Sup_DataSet_5.xlsx-GO_ASD-Unnamed_412
Caption: top of the list by performing an incremental enrichment analysis (Methods, see Supplementary Data 4–**5**)  Supplementary Data 5 Gene ontologies of brain disorder risk genes based on cMAGMA
Genes (7): BSPH1, COA3, DCTPP1, KISS1, OSR2, SNX2, SOX17

Column: NIHMS1554664-supplement-Sup_DataSet_5.xlsx-GO_ASD-Unnamed_413
Caption: top of the list by performing an incremental enrichment analysis (Methods, see Supplementary Data 4–**5**)  Supplementary Data 5 Gene ontologies of brain disorder risk genes based on cMAGMA
Genes (7): BHLHA9, FZD6, INSR, MEIOC, NANOS2, RAD21, UQCR10

Column: NIHMS1554664-supplement-Sup_DataSet_5.xlsx-GO_ASD-Unnamed_414
Caption: top of the list by performing an incremental enrichment analysis (Methods, see Supplementary Data 4–**5**)  Supplementary Data 5 Gene ontologies of brain disorder risk genes based on cMAGMA
Genes (7): CDK5, CTHRC1, ENC1, H2AX, NDUFA12, NPM1, SUPT4H1

Column: NIHMS1554664-supplement-Sup_DataSet_5.xlsx-GO_ASD-Unnamed_415
Caption: top of the list by performing an incremental enrichment analysis (Methods, see Supplementary Data 4–**5**)  Supplementary Data 5 Gene ontologies of brain disorder risk genes based on cMAGMA
Genes (7): CDX2, DHTKD1, IMMP2L, KNDC1, QTRT1, SERPINA5, WASHC5

Column: NIHMS1554664-supplement-Sup_DataSet_5.xlsx-GO_ASD-Unnamed_416
Caption: top of the list by performing an incremental enrichment analysis (Methods, see Supplementary Data 4–**5**)  Supplementary Data 5 Gene ontologies of brain disorder risk genes based on cMAGMA
Genes (7): CATSPER4, CHUK, DACT1, MEX3D, NDUFA6, REEP3, SYNPO

Column: NIHMS1554664-supplement-Sup_DataSet_5.xlsx-GO_ASD-Unnamed_417
Caption: top of the list by performing an incremental enrichment analysis (Methods, see Supplementary Data 4–**5**)  Supplementary Data 5 Gene ontologies of brain disorder risk genes based on cMAGMA
Genes (7): HEXA, MRPL30, PRKAG1, SHISA6, SKA3, SMN1, TSC1

Column: NIHMS1554664-supplement-Sup_DataSet_5.xlsx-GO_ASD-Unnamed_418
Caption: top of the list by performing an incremental enrichment analysis (Methods, see Supplementary Data 4–**5**)  Supplementary Data 5 Gene ontologies of brain disorder risk genes based on cMAGMA
Genes (7): ARF6, GNB2, LRRK2, MRPL40, RPS17, SALL2, TENM3

Column: NIHMS1554664-supplement-Sup_DataSet_5.xlsx-GO_ASD-Unnamed_419
Caption: top of the list by performing an incremental enrichment analysis (Methods, see Supplementary Data 4–**5**)  Supplementary Data 5 Gene ontologies of brain disorder risk genes based on cMAGMA
Genes (7): ABRAXAS2, COXFA4L2, E2F7, GJB3, PPP1CA, TENT5C, UGT1A9

Column: NIHMS1554664-supplement-Sup_DataSet_5.xlsx-GO_ASD-Unnamed_420
Caption: top of the list by performing an incremental enrichment analysis (Methods, see Supplementary Data 4–**5**)  Supplementary Data 5 Gene ontologies of brain disorder risk genes based on cMAGMA
Genes (7): ENTR1, NPAP1, PSMC3, SNCG, SYCP2, UGT1A1, UPP1

Column: NIHMS1554664-supplement-Sup_DataSet_5.xlsx-GO_ASD-Unnamed_421
Caption: top of the list by performing an incremental enrichment analysis (Methods, see Supplementary Data 4–**5**)  Supplementary Data 5 Gene ontologies of brain disorder risk genes based on cMAGMA
Genes (7): DAB1, E2F7, FOXL2, NDUFA13, PAX5, SPINT1, UGT1A8

Column: NIHMS1554664-supplement-Sup_DataSet_5.xlsx-GO_ASD-Unnamed_422
Caption: top of the list by performing an incremental enrichment analysis (Methods, see Supplementary Data 4–**5**)  Supplementary Data 5 Gene ontologies of brain disorder risk genes based on cMAGMA
Genes (7): AGFG1, NOLC1, PDE2A, PKP3, TDRD7, UGT1A10, ZFYVE19

Column: NIHMS1554664-supplement-Sup_DataSet_5.xlsx-GO_ASD-Unnamed_423
Caption: top of the list by performing an incremental enrichment analysis (Methods, see Supplementary Data 4–**5**)  Supplementary Data 5 Gene ontologies of brain disorder risk genes based on cMAGMA
Genes (6): ANAPC16, COX8C, PDE4B, PLK3, SIAH1, SPIC

Column: NIHMS1554664-supplement-Sup_DataSet_5.xlsx-GO_ASD-Unnamed_424
Caption: top of the list by performing an incremental enrichment analysis (Methods, see Supplementary Data 4–**5**)  Supplementary Data 5 Gene ontologies of brain disorder risk genes based on cMAGMA
Genes (7): IGF2R, NT5C1B, P2RX2, SPTBN2, TMEM100, UGT1A7, WEE1

Column: NIHMS1554664-supplement-Sup_DataSet_5.xlsx-GO_ASD-Unnamed_425
Caption: top of the list by performing an incremental enrichment analysis (Methods, see Supplementary Data 4–**5**)  Supplementary Data 5 Gene ontologies of brain disorder risk genes based on cMAGMA
Genes (7): CENPV, CFHR1, CNTNAP2, DCHS1, HSF1, PIWIL2, TMEM120B

Column: NIHMS1554664-supplement-Sup_DataSet_5.xlsx-GO_ASD-Unnamed_426
Caption: top of the list by performing an incremental enrichment analysis (Methods, see Supplementary Data 4–**5**)  Supplementary Data 5 Gene ontologies of brain disorder risk genes based on cMAGMA
Genes (7): NDEL1, PLK1, RIN1, TMEM201, TXNRD3, UGT1A4, ZFP36L1

Column: NIHMS1554664-supplement-Sup_DataSet_5.xlsx-GO_ASD-Unnamed_427
Caption: top of the list by performing an incremental enrichment analysis (Methods, see Supplementary Data 4–**5**)  Supplementary Data 5 Gene ontologies of brain disorder risk genes based on cMAGMA
Genes (7): H2AJ, LRRK2, MAPRE2, MEIG1, MESP1, SEZ6L2, YTHDF3

Column: NIHMS1554664-supplement-Sup_DataSet_5.xlsx-GO_ASD-Unnamed_428
Caption: top of the list by performing an incremental enrichment analysis (Methods, see Supplementary Data 4–**5**)  Supplementary Data 5 Gene ontologies of brain disorder risk genes based on cMAGMA
Genes (7): CENPS-CORT, COXFA4, LSM1, NKX3-1, RPS23, SMAD3, STYX

Column: NIHMS1554664-supplement-Sup_DataSet_5.xlsx-GO_ASD-Unnamed_429
Caption: top of the list by performing an incremental enrichment analysis (Methods, see Supplementary Data 4–**5**)  Supplementary Data 5 Gene ontologies of brain disorder risk genes based on cMAGMA
Genes (7): BCL2L2-PABPN1, GOLGA2, KCNE3, NEMP2, NKX3-1, PDE2A, SYCP1

Column: NIHMS1554664-supplement-Sup_DataSet_5.xlsx-GO_ASD-Unnamed_430
Caption: top of the list by performing an incremental enrichment analysis (Methods, see Supplementary Data 4–**5**)  Supplementary Data 5 Gene ontologies of brain disorder risk genes based on cMAGMA
Genes (7): BAIAP2, DYNLL2, ENDOG, IGF2, PPARA, SLC25A29, UBE2J1

Column: NIHMS1554664-supplement-Sup_DataSet_5.xlsx-GO_ASD-Unnamed_431
Caption: top of the list by performing an incremental enrichment analysis (Methods, see Supplementary Data 4–**5**)  Supplementary Data 5 Gene ontologies of brain disorder risk genes based on cMAGMA
Genes (6): CDT1, ENTPD5, IGF2, INPP5B, MYO1D, SRC

Column: NIHMS1554664-supplement-Sup_DataSet_5.xlsx-GO_ASD-Unnamed_432
Caption: top of the list by performing an incremental enrichment analysis (Methods, see Supplementary Data 4–**5**)  Supplementary Data 5 Gene ontologies of brain disorder risk genes based on cMAGMA
Genes (6): ABCB8, ANKRD11, CDK5R1, NANOS3, TUBA1A, TXNDC8

Column: NIHMS1554664-supplement-Sup_DataSet_5.xlsx-GO_ASD-Unnamed_433
Caption: top of the list by performing an incremental enrichment analysis (Methods, see Supplementary Data 4–**5**)  Supplementary Data 5 Gene ontologies of brain disorder risk genes based on cMAGMA
Genes (6): FABP9, KCNA2, MRPL21, SECISBP2, SPINT2, TUBA1C

Column: NIHMS1554664-supplement-Sup_DataSet_5.xlsx-GO_ASD-Unnamed_434
Caption: top of the list by performing an incremental enrichment analysis (Methods, see Supplementary Data 4–**5**)  Supplementary Data 5 Gene ontologies of brain disorder risk genes based on cMAGMA
Genes (6): ATAD3A, C2CD3, CDK2AP2, LGR4, LIN28B, SLC17A8

Column: NIHMS1554664-supplement-Sup_DataSet_5.xlsx-GO_ASD-Unnamed_435
Caption: top of the list by performing an incremental enrichment analysis (Methods, see Supplementary Data 4–**5**)  Supplementary Data 5 Gene ontologies of brain disorder risk genes based on cMAGMA
Genes (6): CTNNB1, ENO4, MGAT4D, MIS12, NRXN1, SPG7

Column: NIHMS1554664-supplement-Sup_DataSet_5.xlsx-GO_ASD-Unnamed_436
Caption: top of the list by performing an incremental enrichment analysis (Methods, see Supplementary Data 4–**5**)  Supplementary Data 5 Gene ontologies of brain disorder risk genes based on cMAGMA
Genes (6): E4F1, MRPL42, NANOS2, RBPJ, TH, TSSK2

Column: NIHMS1554664-supplement-Sup_DataSet_5.xlsx-GO_ASD-Unnamed_437
Caption: top of the list by performing an incremental enrichment analysis (Methods, see Supplementary Data 4–**5**)  Supplementary Data 5 Gene ontologies of brain disorder risk genes based on cMAGMA
Genes (6): AXIN2, FAM169A, MPLKIP, NANOS1, NQO1, NUP62

Column: NIHMS1554664-supplement-Sup_DataSet_5.xlsx-GO_ASD-Unnamed_438
Caption: top of the list by performing an incremental enrichment analysis (Methods, see Supplementary Data 4–**5**)  Supplementary Data 5 Gene ontologies of brain disorder risk genes based on cMAGMA
Genes (6): CHRM2, DPYD, MYCBP, OPA1, SEMA4C, SEPTIN2

Column: NIHMS1554664-supplement-Sup_DataSet_5.xlsx-GO_ASD-Unnamed_439
Caption: top of the list by performing an incremental enrichment analysis (Methods, see Supplementary Data 4–**5**)  Supplementary Data 5 Gene ontologies of brain disorder risk genes based on cMAGMA
Genes (6): COX20, IDO2, PENK, REEP4, SHOX2, SPATA31D1

Column: NIHMS1554664-supplement-Sup_DataSet_5.xlsx-GO_ASD-Unnamed_440
Caption: top of the list by performing an incremental enrichment analysis (Methods, see Supplementary Data 4–**5**)  Supplementary Data 5 Gene ontologies of brain disorder risk genes based on cMAGMA
Genes (6): DDN, ENTPD8, HSD3B1, ING2, MAP2K1, SYCE3

Column: NIHMS1554664-supplement-Sup_DataSet_5.xlsx-GO_ASD-Unnamed_441
Caption: top of the list by performing an incremental enrichment analysis (Methods, see Supplementary Data 4–**5**)  Supplementary Data 5 Gene ontologies of brain disorder risk genes based on cMAGMA
Genes (6): AMIGO1, CATSPERZ, H1-0, HSD3B2, ROR2, USP39

Column: NIHMS1554664-supplement-Sup_DataSet_5.xlsx-GO_ASD-Unnamed_442
Caption: top of the list by performing an incremental enrichment analysis (Methods, see Supplementary Data 4–**5**)  Supplementary Data 5 Gene ontologies of brain disorder risk genes based on cMAGMA
Genes (6): NEU4, PNRC2, RGS14, SIAH2, SIN3A, ZGLP1

Column: NIHMS1554664-supplement-Sup_DataSet_5.xlsx-GO_ASD-Unnamed_443
Caption: top of the list by performing an incremental enrichment analysis (Methods, see Supplementary Data 4–**5**)  Supplementary Data 5 Gene ontologies of brain disorder risk genes based on cMAGMA
Genes (6): ARL13B, FANCG, GKN1, MRPL38, NEUROG1, STK31

Column: NIHMS1554664-supplement-Sup_DataSet_5.xlsx-GO_ASD-Unnamed_444
Caption: top of the list by performing an incremental enrichment analysis (Methods, see Supplementary Data 4–**5**)  Supplementary Data 5 Gene ontologies of brain disorder risk genes based on cMAGMA
Genes (6): ADA, BUB1, KCNJ14, SDHD, SLC26A6, ZEB2

Column: NIHMS1554664-supplement-Sup_DataSet_5.xlsx-GO_ASD-Unnamed_445
Caption: top of the list by performing an incremental enrichment analysis (Methods, see Supplementary Data 4–**5**)  Supplementary Data 5 Gene ontologies of brain disorder risk genes based on cMAGMA
Genes (6): BTBD18, CENPX, GLRX5, LUZP1, MRPL53, SND1

Column: NIHMS1554664-supplement-Sup_DataSet_5.xlsx-GO_ASD-Unnamed_446
Caption: top of the list by performing an incremental enrichment analysis (Methods, see Supplementary Data 4–**5**)  Supplementary Data 5 Gene ontologies of brain disorder risk genes based on cMAGMA
Genes (6): CNTROB, ETV5, NDN, OGDHL, TAPT1, UQCC3

Column: NIHMS1554664-supplement-Sup_DataSet_5.xlsx-GO_ASD-Unnamed_447
Caption: top of the list by performing an incremental enrichment analysis (Methods, see Supplementary Data 4–**5**)  Supplementary Data 5 Gene ontologies of brain disorder risk genes based on cMAGMA
Genes (6): DNAJC19, ENTPD6, INSL3, KCNB2, PDCD6IP, ZFPM2

Column: NIHMS1554664-supplement-Sup_DataSet_5.xlsx-GO_ASD-Unnamed_448
Caption: top of the list by performing an incremental enrichment analysis (Methods, see Supplementary Data 4–**5**)  Supplementary Data 5 Gene ontologies of brain disorder risk genes based on cMAGMA
Genes (6): CDK1, ENPP1, HOXA10, LRIT3, NDUFS3, SLC30A1

Column: NIHMS1554664-supplement-Sup_DataSet_5.xlsx-GO_ASD-Unnamed_449
Caption: top of the list by performing an incremental enrichment analysis (Methods, see Supplementary Data 4–**5**)  Supplementary Data 5 Gene ontologies of brain disorder risk genes based on cMAGMA
Genes (6): CCR4, KRT8, MRPL23, RPS26, UTP14C, ZNF16

Column: NIHMS1554664-supplement-Sup_DataSet_5.xlsx-GO_ASD-Unnamed_450
Caption: top of the list by performing an incremental enrichment analysis (Methods, see Supplementary Data 4–**5**)  Supplementary Data 5 Gene ontologies of brain disorder risk genes based on cMAGMA
Genes (6): BCL2L2-PABPN1, CDCA4, CNTN2, PHB2, RPL37A, SIX2

Column: NIHMS1554664-supplement-Sup_DataSet_5.xlsx-GO_ASD-Unnamed_451
Caption: top of the list by performing an incremental enrichment analysis (Methods, see Supplementary Data 4–**5**)  Supplementary Data 5 Gene ontologies of brain disorder risk genes based on cMAGMA
Genes (6): CALR3, HOXB9, KCND2, PAM16, PDGFD, RPL12

Column: NIHMS1554664-supplement-Sup_DataSet_5.xlsx-GO_ASD-Unnamed_452
Caption: top of the list by performing an incremental enrichment analysis (Methods, see Supplementary Data 4–**5**)  Supplementary Data 5 Gene ontologies of brain disorder risk genes based on cMAGMA
Genes (6): CIB1, CKMT1A, ENTPD7, MEI4, PRKCE, TANC2

Column: NIHMS1554664-supplement-Sup_DataSet_5.xlsx-GO_ASD-Unnamed_453
Caption: top of the list by performing an incremental enrichment analysis (Methods, see Supplementary Data 4–**5**)  Supplementary Data 5 Gene ontologies of brain disorder risk genes based on cMAGMA
Genes (5): BCL2L1, JUNB, PET100, PURA, YTHDF2

Column: NIHMS1554664-supplement-Sup_DataSet_5.xlsx-GO_ASD-Unnamed_454
Caption: top of the list by performing an incremental enrichment analysis (Methods, see Supplementary Data 4–**5**)  Supplementary Data 5 Gene ontologies of brain disorder risk genes based on cMAGMA
Genes (5): CHST11, CKMT1B, DMWD, NUDT16, SYCE1

Column: NIHMS1554664-supplement-Sup_DataSet_5.xlsx-GO_ASD-Unnamed_455
Caption: top of the list by performing an incremental enrichment analysis (Methods, see Supplementary Data 4–**5**)  Supplementary Data 5 Gene ontologies of brain disorder risk genes based on cMAGMA
Genes (5): CHD7, LAMP1, MRPS17, OR1A2, SKIC3

Column: NIHMS1554664-supplement-Sup_DataSet_5.xlsx-GO_ASD-Unnamed_456
Caption: top of the list by performing an incremental enrichment analysis (Methods, see Supplementary Data 4–**5**)  Supplementary Data 5 Gene ontologies of brain disorder risk genes based on cMAGMA
Genes (5): ACAD11, KRT19, PPP1CA, RPL10A, RTN4RL1

Column: NIHMS1554664-supplement-Sup_DataSet_5.xlsx-GO_ASD-Unnamed_457
Caption: top of the list by performing an incremental enrichment analysis (Methods, see Supplementary Data 4–**5**)  Supplementary Data 5 Gene ontologies of brain disorder risk genes based on cMAGMA
Genes (5): ATP5MF, BCL2L1, CFL1, CNOT7, ZPBP2

Column: NIHMS1554664-supplement-Sup_DataSet_5.xlsx-GO_ASD-Unnamed_458
Caption: top of the list by performing an incremental enrichment analysis (Methods, see Supplementary Data 4–**5**)  Supplementary Data 5 Gene ontologies of brain disorder risk genes based on cMAGMA
Genes (5): ATP5PO, BPTF, CKS1B, GABRA5, MTOR

Column: NIHMS1554664-supplement-Sup_DataSet_5.xlsx-GO_ASD-Unnamed_459
Caption: top of the list by performing an incremental enrichment analysis (Methods, see Supplementary Data 4–**5**)  Supplementary Data 5 Gene ontologies of brain disorder risk genes based on cMAGMA
Genes (5): NF2, PISD, PNP, RPS7, TNKS

Column: NIHMS1554664-supplement-Sup_DataSet_5.xlsx-GO_ASD-Unnamed_460
Caption: top of the list by performing an incremental enrichment analysis (Methods, see Supplementary Data 4–**5**)  Supplementary Data 5 Gene ontologies of brain disorder risk genes based on cMAGMA
Genes (5): FOXB1, MAPT, MTFP1, SMG5, ZNRD2

Column: NIHMS1554664-supplement-Sup_DataSet_5.xlsx-GO_ASD-Unnamed_461
Caption: top of the list by performing an incremental enrichment analysis (Methods, see Supplementary Data 4–**5**)  Supplementary Data 5 Gene ontologies of brain disorder risk genes based on cMAGMA
Genes (5): GIGYF2, HINFP, MRPL20, RTN4RL2, VEGFB

Column: NIHMS1554664-supplement-Sup_DataSet_5.xlsx-GO_ASD-Unnamed_462
Caption: top of the list by performing an incremental enrichment analysis (Methods, see Supplementary Data 4–**5**)  Supplementary Data 5 Gene ontologies of brain disorder risk genes based on cMAGMA
Genes (5): ARNT2, ASPDH, CCK, MRPL33, SNX33

Column: NIHMS1554664-supplement-Sup_DataSet_5.xlsx-GO_ASD-Unnamed_463
Caption: top of the list by performing an incremental enrichment analysis (Methods, see Supplementary Data 4–**5**)  Supplementary Data 5 Gene ontologies of brain disorder risk genes based on cMAGMA
Genes (5): CFL1, PDE7A, PLA2G4B, SHTN1, TOPAZ1

Column: NIHMS1554664-supplement-Sup_DataSet_5.xlsx-GO_ASD-Unnamed_464
Caption: top of the list by performing an incremental enrichment analysis (Methods, see Supplementary Data 4–**5**)  Supplementary Data 5 Gene ontologies of brain disorder risk genes based on cMAGMA
Genes (5): HOXC5, KCNJ11, MRPS6, PLK3, RNPS1

Column: NIHMS1554664-supplement-Sup_DataSet_5.xlsx-GO_ASD-Unnamed_465
Caption: top of the list by performing an incremental enrichment analysis (Methods, see Supplementary Data 4–**5**)  Supplementary Data 5 Gene ontologies of brain disorder risk genes based on cMAGMA
Genes (5): ATP5MGL, LIG4, RARG, RPS29, TRPV2

Column: NIHMS1554664-supplement-Sup_DataSet_5.xlsx-GO_ASD-Unnamed_466
Caption: top of the list by performing an incremental enrichment analysis (Methods, see Supplementary Data 4–**5**)  Supplementary Data 5 Gene ontologies of brain disorder risk genes based on cMAGMA
Genes (5): DNASE1, MCRS1, SP3, TERB1, ZWILCH

Column: NIHMS1554664-supplement-Sup_DataSet_5.xlsx-GO_ASD-Unnamed_467
Caption: top of the list by performing an incremental enrichment analysis (Methods, see Supplementary Data 4–**5**)  Supplementary Data 5 Gene ontologies of brain disorder risk genes based on cMAGMA
Genes (5): BRSK2, DMRT2, GALT, P2RX2, SMIM20

Column: NIHMS1554664-supplement-Sup_DataSet_5.xlsx-GO_ASD-Unnamed_468
Caption: top of the list by performing an incremental enrichment analysis (Methods, see Supplementary Data 4–**5**)  Supplementary Data 5 Gene ontologies of brain disorder risk genes based on cMAGMA
Genes (5): BTC, DNER, HES3, PPP2R2A, PRODH2

Column: NIHMS1554664-supplement-Sup_DataSet_5.xlsx-GO_ASD-Unnamed_469
Caption: top of the list by performing an incremental enrichment analysis (Methods, see Supplementary Data 4–**5**)  Supplementary Data 5 Gene ontologies of brain disorder risk genes based on cMAGMA
Genes (5): HEG1, KLHL17, LYN, UBA52, UBE2C

Column: NIHMS1554664-supplement-Sup_DataSet_5.xlsx-GO_ASD-Unnamed_471
Caption: top of the list by performing an incremental enrichment analysis (Methods, see Supplementary Data 4–**5**)  Supplementary Data 5 Gene ontologies of brain disorder risk genes based on cMAGMA
Genes (5): CENPS, CNR2, MPV17L2, RPL41, TCAP

Column: NIHMS1554664-supplement-Sup_DataSet_5.xlsx-GO_ASD-Unnamed_475
Caption: top of the list by performing an incremental enrichment analysis (Methods, see Supplementary Data 4–**5**)  Supplementary Data 5 Gene ontologies of brain disorder risk genes based on cMAGMA
Genes (5): NDUFC2-KCTD14, RUVBL1, SLFN14, TRAF6, TRPV1

Column: NIHMS1554664-supplement-Sup_DataSet_5.xlsx-GO_ASD-Unnamed_476
Caption: top of the list by performing an incremental enrichment analysis (Methods, see Supplementary Data 4–**5**)  Supplementary Data 5 Gene ontologies of brain disorder risk genes based on cMAGMA
Genes (5): APOBEC3G, MRPL46, SFN, SMAD2, STRN3

Column: NIHMS1554664-supplement-Sup_DataSet_5.xlsx-GO_ASD-Unnamed_478
Caption: top of the list by performing an incremental enrichment analysis (Methods, see Supplementary Data 4–**5**)  Supplementary Data 5 Gene ontologies of brain disorder risk genes based on cMAGMA
Genes (5): ANAPC2, FOXC2, MRPL12, MYO5A, UGT1A1

Column: NIHMS1554664-supplement-Sup_DataSet_5.xlsx-GO_ASD-Unnamed_480
Caption: top of the list by performing an incremental enrichment analysis (Methods, see Supplementary Data 4–**5**)  Supplementary Data 5 Gene ontologies of brain disorder risk genes based on cMAGMA
Genes (5): ANKLE2, MBP, NDUFA7, SEC24C, UGT1A4
